Paper: PMC6750603
Gene lists read by software from the paper's tables and supplementary files (Rummagene). Names were converted to human gene symbols, whatever the organism studied; row order is not kept.

Column: pone.0222336.s004.xlsx-TNBCallcrinicaldata2-Histology
Caption: 88 patients clinical data.(XLSX)  Click here for additional data file
Genes (5): CCL27, IDUA, LMNA, MIXL1, TNFRSF9

Column: pone.0222336.s002.docx-0-Gene
Caption: samples revealed 75 genes differentially expressed at an FDR of 0.2 (Fig 1 and **S1 Table**)  Seventy-five genes differentially expressed between non-MSL TN-IBC and non-MSL TN-non-IBC at an FDR of 0.2 based on the Vanderbilt classification.(DOCX)  Click here for additional data file
Genes (60): ADH6, ALMS1, APH1A, BGLAP, BTNL2, C2CD2L, CBL, CDC42EP3, CLEC1A, CNN3, CYP3A4, DEFB4A, DHX57, DOP1A, EFCC1, GRK2, HDAC4, IFNA4, IFT38, IFT70A, INTS3, KDM3B, MCTP1, MTRF1, NKAPD1, NME7, NOTCH4, NUFIP1, OSGEPL1, PADI3, PAK4, PLXND1, POLR3C, PRKCE, RDH14, RIC8B, RSBN1, SERPINE2, SLC25A15, SLC30A3, SNRNP40, SPP2, SSR1, SSR3, STK38, SYN1, TCL1B, TFPI, TG, TMEM50B, TRIM13, TRMT1L, UBXN2B, VIP, WSCD1, ZC3H13, ZFP36, ZNF710, ZNF79, ZSCAN9

Column: pone.0222336.s003.docx-0-Gene
Caption: samples revealed 81 genes differentially expressed at an FDR of 0.4 (Fig 2A and **S2 Table**)  Eighty-one genes differentially expressed genes between non-MSL TN-IBC and non-MSL TN-non-IBC at an FDR of 0.4 based on Insight TNBCtype.(DOCX)  Click here for additional data file
Genes (69): ALMS1, ARL3, C2CD2L, CASP8AP2, CBL, CDC42EP3, CFAP74, COA1, COPG1, DHX57, DOP1A, ELF2, FFAR2, FPR1, GABPA, GET1, GLOD4, GTF2F2, IDE, INTS3, KDM1A, KDM3B, LPIN2, LTN1, MAPKAPK3, MCTP1, MDM4, MERTK, METTL25B, MICAL2, MTIF2, MTRF1, NCOR1, NFKBIL1, NUFIP1, ORC3, PEX19, PHF3, PNRC1, PPOX, PRKD3, RCOR3, RFXAP, RIC8B, RO60, RPL34, RPL37A, RSBN1, SAFB, SENP6, SLC13A1, SLC25A15, SMIM8, SOCS5, SSR1, TARDBP, TBC1D2, TCF4, TGM4, TPP2, TRIM13, UCN, ULK2, USP21, USPL1, VPS45, YPEL1, ZC3H13, ZNF710
